Paper: PMC6121648
Gene lists read by software from the paper's tables and supplementary files (Rummagene). Names were converted to human gene symbols, whatever the organism studied; row order is not kept.

Column: ijms-19-02322-s001.xlsx-SupT1-Unnamed_2
Caption: Click here for additional data file
Genes (30): ABCA1 BDKRB2 BIRC3 CA12 CA9 CEMIP CXCL1 CXCL8 DDIT4 DEPP1 G0S2 GDF15 IER3 IL32 IL6 IRAK2 ITGA2 JUNB LOX MMP1 MT1X NDRG1 PLIN2 PTX3 SCG2 SOD2 STC1 STMN3 TGM2 TNFAIP3

Column: ijms-19-02322-s001.xlsx-SupT2-Unnamed_2
Caption: Click here for additional data file
Genes (20): ACTB ACTN4 CFL2 DIAPH2 ENAH FGFR4 GIT1 ITGA5 ITGB3 ITGB5 MAP2K1 MRAS MYL9 PDGFRB PIK3R2 PIK3R3 RAC2 RAC3 RRAS SSH2
